Source: Rummagene, which extracts columns of genes from supplementary tables. Genes are given as human symbols even where the study used another organism, and not in the table's order.

Genes (6): CSAG1, GABRA3, IL7R, MAGEA12, MAGEA3, STEAP4
Column: table3.docx-0-Gene; fmolb-07-599142.nxml--Gene
Caption: Click here for additional data file

Paper: PMC7928364
